Paper: PMC11394141
Source: Rummagene, which extracts columns of genes from supplementary tables. Genes are given as human symbols even where the study used another organism, and not in the table's order.

Column: cells-13-01442.nxml-Table_1-Primer_Name
Genes (8): PMS2, GAPDH, MSH6, PDCD10, RPS13, MGMT, MSH2, KLF4
